Paper: PMC11646981
Gene lists read by software from the paper's tables and supplementary files (Rummagene). Names were converted to human gene symbols, whatever the organism studied; row order is not kept.

Column: Table_2.xlsx-AGP_host_expressed_genes-gene
Genes (6): C1QBP, CCN1, CMBL, COPS7A, MIF, SLC6A19
